Paper: PMC3261186
Gene lists read by software from the paper's tables and supplementary files (Rummagene). Names were converted to human gene symbols, whatever the organism studied; row order is not kept.

Column: pone.0030026.s004.docx-0-Gene_name_used_in_IPA_analysis
Caption: cells. The proteins expressed by the AP cells and PP cells were listed in **Tables S1**  Proteins expressed by AP cells indicating expression levels compared with FP cells. Proteins are grouped by cell function or cell location. ON = present in APCs but not FPCs.(DOCX)  Click here for additional data file
Genes (57): PSMA3, TUBB, RUVBL2, LDHB, LGALS1, PHB1, SERPINA3, EIF4A1, HSPA9, TCP1, PPP2CA, DUT, S100A4, EEF1B2, PSMA5, PSMD13, CAPZA1, YWHAQ, VIM, HSPD1, TUBA1B, PHGDH, CAPZB, AHCY, RNH1, EIF3M, TPT1, SERPINA1, UQCRC1, EEF1D, GDI2, HSP90AB1, YWHAE, RPSA, VCP, ATP5F1B, CLIC4, CLIC1, WARS1, PSME3, RCN1, COPE, ANXA4, SRM, SPARC, EIF3I, ACTG1, ACTB, HSPA5, P4HB, PRDX1, PRDX2, ENO1, ARHGDIA, YWHAZ, RPLP0, SSR4

Column: pone.0030026.s005.docx-0-Gene_name
Caption: expressed by the AP cells and PP cells were listed in Tables S1 and **S2**  Proteins expressed by PP cells indicating expression levels compared with FP cells. Proteins are grouped by cell function or cell location. ON = present in PPCs but not FPCs.(DOCX)  Click here for additional data file
Genes (80): LGALS1, TCP1, EIF5A, TPM2, PSMD8, COL1A1, RPSA, GSTP1, CYB5A, AARS1, CCT2, EEF1G, EEF1D, HSPB1, EEF2, LAP3, PRDX4, TRAP1, CALU, PSMD13, PSMA6, PSMD4, PSMA2, PGAM1, HSP90B1, ACTR2, ACTN4, PDIA3, ANXA4, ACTG1, COL6A1, GSN, PRDX2, AARSD1, RAB11FIP1, ACTB, TPM3, ARHGDIA, HSP90AA1, EEF1B2, HSPA5, SKIC2, VIM, COTL1, HSP90AB1, CCT5, CALR, TPT1, PHB1, PSMB2, SQSTM1, HYOU1, HSPA8, TPI1, PGK1, TXN, COPZ1, RPLP2, EIF4E, YWHAZ, CCT3, PHGDH, CALD1, TUBA1C, CLIC1, PSMB6, PPIA, TUBB, CFL1, FTL, AKR1B1, PSAT1, VCP, IMMT, TAGLN, CXCL8, HSPA9, CRABP2, MYH3, FKBP10
